Paper: PMC8889100
Gene lists read by software from the paper's tables and supplementary files (Rummagene). Names were converted to human gene symbols, whatever the organism studied; row order is not kept.

Column: Table_2.XLSX-SEVs_FTD_only-Unnamed_3
Caption: patients with FTD and ALS compared with that in healthy CTRs has been performed (**Supplementary Table 2**)  Specific mRNAs pathways in ALS, FTD, PD and AD groups. Deregulated mRNAs specific of each disease were analyzed using the EnrichR web tool. KEGG and Gene Ontology Biological Processes with a p < 0.05 are listed  Click here for additional data file
Genes (16): BDP1, BNIP2, CYB5R3, EIF3E, FBXL3, HLA-A, HMBS, HYCC1, LIMS1, MAN2A2, OAZ1, PIP4K2A, PPDPF, PRKACB, TLR4, USP10

Column: Table_1.XLS-SEVs_ALS-Unnamed_1
Caption: the healthy CTRs were calculated, and the results are shown in Table 2 and **Supplementary Table 1**  Differentially expressed RNAs in ALS, frontotemporal dementia (FTD), Parkinson's disease (PD), and Alzheimer's disease (AD) groups respect to healthy controls. Transcript ID, gene name, gene type, gene status, measured log2FC, and false discovery rate (FDR) are reported for each transcript. Only transcripts with | log2 (disease sample/healthy control)|≥1 and an FDR ≤ 0.1 are shown  Click here for additional data file
Genes (519): ACACA, ACSL4, ACTB, ACTN4, ACTR3, ADAM10, AGFG1, AGPS, AHCYL1, AHNAK, AMBRA1, AMD1, AMMECR1, ANAPC5, ANKRD17, ANKRD52, AP1G1, AP3S1, APC, APLP2, ARF4, ARFGEF1, ARGLU1, ARHGAP35, ARHGAP5, ARHGDIB, ARID2, ARID5B, ARIH1, ARRDC3, ATF2, ATF7, ATP2B1, ATP5F1B, ATP5MC3, ATP6V0C, ATRX, AZIN1, B2M, BAZ1B, BAZ2B, BCLAF1, BIRC6, BLTP1, BMPR2, BRD4, BRD8, BTAF1, BTG1, BZW1, BZW2, C6orf62, CAB39, CALM1, CALM2, CALU, CAPRIN1, CASK, CAVIN2, CBL, CBX1, CBX5, CCAR1, CCDC47, CCL5, CCNL1, CCNT2, CDC42, CDH11, CDK13, CELF1, CELF2, CEPT1, CFL2, CHD1, CHD4, CHD8, CHTOP, CITED2, CKMT1B, CLK1, CLK3, CLK4, CLOCK, CLTC, CNBP, CNOT1, CNOT2, CNOT4, CNOT6L, CNPPD1, COL1A1, COP1, COPS2, CORO1A, CPEB2, CPEB4, CREB1, CREBBP, CRK, CSDE1, CSNK1A1, CSNK1A1L, CSNK2A1, CSRP1, CTCF, CUL1, CUL3, CUL4B, CYFIP1, DARS1, DDX17, DDX39B, DDX3X, DDX5, DDX50, DDX6, DHX15, DHX9, DMD, DNAJC10, DOCK7, DUSP16, DUSP6, DYRK1A, EED, EIF2S2, EIF4A2, EIF4G2, EIF5, EIF5A, EMSY, ENY2, EPC2, ETF1, ETV1, EWSR1, EXT1, F13A1, FAR1, FBXO11, FBXW11, FLRT2, FMR1, FN1, FOXP1, FTH1, FUS, FXR1, GALNT1, GATAD2B, GBP1, GDI2, GLS, GLUD1, GNAQ, GNAS, GNG11, GPBP1, GSPT1, H2AC25, H2AZ1, H2BC15, H2BC17, H4C9, HAPSTR1, HBA2, HBB, HBP1, HECTD1, HERC1, HERC4, HIF1A, HIPK1, HMGB1, HNRNPA1L3, HNRNPA2B1, HNRNPA3, HNRNPD, HNRNPDL, HNRNPH1, HNRNPK, HNRNPM, HNRNPU, HUWE1, ID2, IGFBP5, ING4, INTS6L, ITM2B, ITPR1, IVNS1ABP, JADE1, JARID2, KAT6A, KDM6A, KIAA0232, KLC1, KLHL9, KPNA3, KPNA4, LAPTM4A, LCOR, LCORL, LMO4, LRBA, LRP6, LRRC8A, LUC7L2, LUC7L3, MACF1, MAGED1, MAP2K4, MAP3K2, MAP3K7CL, MAPK8, MARCKS, MAT2A, MATR3, MAZ, MBD5, MBNL1, MBNL2, MED1, MED13, MED14, MEIS1, MEX3C, MICAL2, MLLT10, MSI2, MSL1, MSL2, MTCH2, MTDH, MTF2, MYH1, MYH11, MYH13, MYH2, MYH9, MYL12A, MYL6, MYO9A, NAA15, NBEA, NCOA1, NCOA4, NCOR1, NDEL1, NEK9, NEO1, NF1, NFAT5, NFIA, NFIB, NFIX, NHERF2, NIPBL, NKTR, NOVA1, NPEPPS, NR2C2, NR2F2, NRBP1, NRGN, NSD1, NSD3, NUFIP2, NUP58, NUP98, OGT, OLA1, OSBPL9, OST4, PABPC1, PABPC3, PAFAH1B1, PAIP2, PAPOLA, PARP6, PAXBP1, PBX1, PCBP1, PCBP2, PCF11, PDS5A, PEA15, PHOSPHO1, PICALM, PIK3CA, PNISR, POLR1D, PPBP, PPM1A, PPP1CB, PPP1R12A, PPP2CA, PPP2R5E, PPP3CA, PPP3CB, PPP4R3A, PPP6R3, PRKAR1A, PRPF39, PRRX1, PSMA5, PSMB2, PSMB7, PSMD11, PSMD14, PSME4, PTBP2, PTEN, PTP4A1, PTP4A2, PTPRF, PTPRG, PUM1, PUM2, PURA, PURB, QKI, QRICH1, R3HDM1, RAB14, RAB18, RAB1A, RAB2A, RAB6A, RALGAPA1, RALGAPB, RANBP2, RANBP9, RASA1, RBM25, RBM26, RBM39, RBM5, RBM6, RBMS1, RC3H2, RFX3, RFX7, RGS18, RGS2, RHOA, RHOQ, RMND5A, RNF103, RNF130, RPA1, RPS6KB1, RSBN1, RSPRY1, RSRC2, S100A4, SACM1L, SCAF8, SEC63, SELENOT, SEPTIN7, SERBP1, SERF2, SERP1, SETD5, SF3B1, SFPQ, SFRP2, SGMS1, SH3BGRL, SIN3A, SLC12A2, SLC25A37, SLC35E3, SLC44A1, SLC4A1, SLC5A3, SLIT2, SLMAP, SLTM, SMAD4, SMARCC2, SMARCE1, SMC1A, SMC3, SMC6, SMG1, SMG6, SMG7, SMURF2, SNRNP200, SNX1, SNX13, SON, SOX4, SP1, SP3, SPARC, SREK1, SRP54, SRPRA, SRRM1, SRSF1, SRSF10, SRSF11, SRSF2, SRSF3, SRSF5, SRSF7, SSBP2, STAG1, STAG2, STK39, STRBP, STT3A, SUMO1, SUZ12, SYNCRIP, SYNPO, TAGLN2, TANC2, TAOK1, TARDBP, TCF12, TCF4, TCF7L2, TEX10, TFG, TGFB1, THOC2, THRA, TLK2, TM9SF3, TMED2, TMEM59, TNPO1, TNRC6A, TNRC6B, TOP2B, TPM1, TRA2A, TRA2B, TRAM1, TRIM33, TRIP12, TRPM7, TRPS1, TTN, TUBA1A, TUBA1B, TUBB1, U2SURP, UBAP2L, UBE2B, UBE2D2, UBE2D3, UBE2E3, UBE2L3, UBE2N, UBE2R2, UBE2V2, UBE2W, UBE3A, UBE4A, UBE4B, UBFD1, UBP1, UBR5, UPF2, USP25, USP33, USP34, USP47, USP7, USP9X, VAPA, VEGFA, VEZF1, VLDLR, VPS35, VPS54, WAC, WAPL, WBP2, WDR26, WDR33, WTAP, XPOT, XRN2, YLPM1, YTHDC1, YTHDF2, YTHDF3, YWHAE, YY1, ZBTB10, ZBTB18, ZBTB20, ZC3H14, ZDHHC3, ZEB2, ZFAND5, ZFC3H1, ZFHX3, ZFHX4, ZFR, ZFX, ZMYM2, ZMYND11, ZNF106, ZNF148, ZNF207, ZNF281, ZNF384, ZNF462, ZNF800, ZSWIM6, ZZZ3

Column: Table_1.XLS-SEVs_FTD-Unnamed_1
Genes (226): ACACA, ACSL4, ACTN4, ACTR3, AGFG1, AMD1, ANAPC5, ANKRD17, ANKRD52, ARFGEF1, ARHGAP5, ARID5B, ARIH1, ARRDC3, ATP2B1, ATP6V0C, AZIN1, B2M, BCLAF1, BDP1, BIRC6, BMPR2, BNIP2, BTG1, BZW2, C6orf62, CALM2, CALU, CAPRIN1, CAVIN2, CCDC47, CDH11, CELF1, CEPT1, CHD1, CKMT1B, CLK4, CLTC, CNBP, CNOT2, CNOT6L, COL1A1, COPS2, CREB1, CSDE1, CSNK1A1, CSNK2A1, CUL1, CUL3, CYB5R3, DDX3X, DDX5, DHX15, DMD, EIF3E, EIF4A2, EIF4G2, EIF5A, ETF1, EWSR1, EXT1, F13A1, FBXL3, FBXO11, FLRT2, GALNT1, GBP1, GLS, GNAS, GNG11, GPBP1, H2AC25, H2AZ1, H4C9, HAPSTR1, HBB, HECTD1, HERC1, HIPK1, HLA-A, HMBS, HMGB1, HNRNPA1L3, HNRNPA2B1, HNRNPA3, HNRNPD, HNRNPH1, HNRNPK, HNRNPU, HUWE1, HYCC1, ID2, ITM2B, KDM6A, KPNA3, KPNA4, LAPTM4A, LIMS1, LRP6, LUC7L3, MACF1, MAGED1, MAN2A2, MAP3K7CL, MATR3, MBD5, MBNL1, MBNL2, MED1, MED13, MICAL2, MSL2, MTCH2, MTF2, MYH13, MYO9A, NBEA, NCOA4, NDEL1, NEO1, NF1, NFAT5, NFIA, NFIB, NFIX, NIPBL, NRBP1, NUFIP2, NUP58, NUP98, OAZ1, OGT, OSBPL9, PABPC1, PABPC3, PAFAH1B1, PAPOLA, PBX1, PCBP2, PDS5A, PHOSPHO1, PICALM, PIP4K2A, PPBP, PPDPF, PPP2R5E, PPP3CB, PPP4R3A, PRKACB, PRPF38A, PRPF39, PRRX1, PSMD11, PSMD14, PTBP2, PTEN, PTPRG, PUM1, PUM2, PURB, RAB14, RAB18, RAB1A, RALGAPB, RANBP2, RANBP9, RASA1, RBM25, RBM39, RBM5, RC3H2, RGS18, SCAF8, SEPTIN7, SERF2, SETD5, SF3B1, SH3BGRL, SLC12A2, SLC44A1, SLC4A1, SMARCC2, SMG1, SMG7, SNRNP200, SON, SP3, SRPRA, SRRM1, SRSF1, SRSF10, SRSF11, SRSF2, SRSF5, STRBP, STT3A, SYNCRIP, TANC2, TLR4, TNPO1, TNRC6A, TNRC6B, TPM1, TRIP12, TRPS1, TUBA1A, TUBB1, U2SURP, UBAP2L, UBE2D3, UBE2L3, UBE2N, UBE3A, UBFD1, USP10, USP34, USP9X, VLDLR, VPS54, WDR26, WDR33, XRN2, YTHDF3, ZBTB20, ZMYM2, ZNF462

Column: Table_1.XLS-LEVs_ALS-Unnamed_1
Genes (88): AKAP19, ANKRD28, ANO6, ARIH1, ASAP2, B2M, BEX3, CA2, CALU, CAVIN2, CCL5, CCNL1, CD226, CDH11, CLU, COL1A1, CTSA, CTTN, CUL3, DDX5, DHX15, DNM3, EFCAB13, EGF, ELOVL7, ENKUR, ETF1, EXT1, FOS, GP1BB, H2AC25, H3C10, HNRNPA1L3, HNRNPH1, HUWE1, ITGB1, ITM2B, JAM3, KDM6A, KIF2A, LIMS1, MAP3K7CL, MFAP3L, MINK1, MLH3, MMD, MPIG6B, NEXN, NF1, NFIA, NFIB, NFIX, NRGN, NT5C3A, OGT, OST4, PF4V1, PGRMC1, PPBP, PPDPF, PRKAR2B, PSTPIP2, PTGS1, PTPRJ, PUM1, RAB18, RAB27B, RALGAPB, RGS18, RPA1, RSU1, SEMA4D, SH3BGRL2, SLC40A1, SRSF1, SRSF10, SRSF11, SRSF2, SRSF5, TANC2, TEX10, TFPI, TLK1, TNRC6A, TRPS1, TSC22D1, TUBB1, YTHDF3

Column: Table_1.XLS-LEVs_FTD-Unnamed_1
Genes (87): ARIH1, ARIH2, ATP2A3, BIRC2, BLK, CALU, CCDC14, CCL5, CCNL1, CCNT2, CDH11, CLU, COL1A1, COPS2, CSPG4, CUL3, DDX5, DEFA4, DHX15, DMD, ECI2, ENY2, ETF1, ETV1, EXT1, F13A1, FOS, GJA5, H2AC25, H2BC13, H2BC15, H4C11, H4C2, HBD, HNRNPA1L3, HNRNPH1, HUWE1, ITGA1, KDM6A, LAMTOR1, LAPTM4A, LRRC8A, LUC7L3, MAP3K5, MAP3K7CL, MAPK8, MED11, MEX3C, MMD, MPIG6B, MTRF1L, NBPF10, NF1, NFIA, NFIB, NFIX, NOVA1, NR3C2, NRGN, ODC1, OGT, PIAS2, PNISR, PRKAR2B, RAB18, RAB1A, RASA1, SCAI, SEMA4D, SLC12A2, SLMAP, SREK1, SRSF1, SRSF11, SRSF5, STX16, TANC2, TNFSF4, TNRC6A, TRAPPC1, TRPS1, TUBB1, YIPF4, YOD1, YTHDF3, ZDHHC17, ZFHX4

Column: Table_1.XLS-LEVs_PD-Unnamed_1
Genes (12): BNIP3L, CAVIN2, ELOVL7, H3C10, KIF2A, MAP3K7CL, OST4, PSME2, RGS18, RSU1, SELENOH, TC2N
